Gene lists read by software from the paper's tables and supplementary files (Rummagene). Names were converted to human gene symbols, whatever the organism studied; row order is not kept.

Genes (554): ABCB6 ABLIM1 ABTB2 ACAD10 ACLY ACOT9 ACSF2 ADAMTS6 ADCK1 ADGRA2 ADGRE5 AGRN AIP AKAP8L ALAS1 ALDH4A1 ALG11 ANAPC10 ANAPC15 ANKRD11 ANKRD13C ANKRD33B ANKRD52 ANKRD9 ANLN ANO6 AP1AR AP1M1 APBA3 APPL1 APPL2 ARFGAP1 ARHGAP17 ARL16 ARL5A ASAP1 ASPH ATG2A ATG4A ATG7 ATP13A3 ATRX ATXN2 ATXN7L1 AXIN2 BACE1 BAZ2B BCAR1 BCL2L13 BCLAF1 BCLAF3 BECN1 BIRC6 BMAL2 BPNT1 BRCA2 BRCC3 BRD1 BRD9 BTBD3 BTF3L4 C12orf75 C1orf52 C2CD5 CAMKK2 CAMKMT CAMLG CANT1 CAPRIN2 CARD14 CARMIL1 CASP8 CATSPER1 CBLB CCDC125 CCDC150 CCDC18 CCDC78 CCDC88B CCDC90B CCDC91 CCNYL1 CD164 CDA CDC42BPA CDHR5 CDK10 CDK5RAP2 CEBPZOS CENPE CENPH CEP135 CEP290 CEP63 CFAP298 CFAP298-TCP10L CFAP410 CHCHD7 CHD1 CHEK2 CKAP2 CLDN15 CLK1 CLK2 CLK4 CNN2 CNOT8 COL12A1 COL25A1 COL27A1 COQ8B COX6B2 CPLANE2 CREB3L2 CRTC3 CSPP1 CTPS1 D2HGDH DBF4B DBR1 DCUN1D4 DDB2 DDX11 DDX59 DENND3 DENND4B DEPDC1 DIAPH1 DLG1 DMBT1 DNAJC14 DNAL1 DNM2 DNMT1 DNMT3A DPH3 DPYD DROSHA EAPP ECHDC1 EEFSEC EFCAB14 EFHD2 EIF4A2 EIF4E EIF4H EMC1 EML2 EP400 ESCO2 EXOSC2 EXPH5 F3 FAM13B FAM234A FANCB FASTKD1 FBXL13 FBXO16 FBXO38 FCHSD1 FGFR1OP2 FHOD1 FHOD3 FIGNL1 FIP1L1 FLYWCH1 FLYWCH2 FYN G2E3 GAPVD1 GEMIN2 GID4 GLCE GLMN GNL2 GNPNAT1 GOLGA2 GOLGA4 GPATCH2L GPATCH8 GPHRB GPR137 GPR156 GRB10 GSTO2 GTPBP8 GXYLT2 HARS2 HDAC6 HERC5 HM13 HMBS HNRNPDL HNRNPH1 HNRNPM HPS4 HYCC1 HYCC2 IDS IFNAR1 IFT80 IKBIP IL4R IL7R IQGAP3 ITGB1 ITPR1 IVNS1ABP JAG2 JPT2 KANK1 KAT7 KCNAB2 KCNU1 KCTD20 KCTD3 KIAA0586 KIF24 KIF9 KLHL20 KLHL8 KRAS KRI1 LAMA3 LDAH LIG1 LRRC40 LRSAM1 LSM14B LTAP1 LTBP4 LZTFL1 MAD1L1 MANEAL MAP3K4 MAP3K7 MAP4 MAPK9 MAPT MARF1 MARK1 MARK2 MBD1 MDC1 MECR MEGF8 MELK MET METTL26 MFSD8 MGME1 MGST1 MICAL2 MIER1 MITD1 MKI67 MMS19 MMS22L MON2 MORF4L2 MPDZ MPI MRPL1 MSL3 MTCP1 MTDH MTERF1 MTIF2 MTMR14 MTMR2 MTRES1 MVB12A MYB MYG1 MYO1B MZF1 NASP NAV1 NAV2 NBEAL2 NCAPG2 NCOA2 NCOA3 NDEL1 NDOR1 NDUFAF6 NDUFS1 NEXN NFIA NFX1 NGLY1 NIN NIPA2 NKTR NLGN2 NOC4L NOL8 NONO NPRL2 NR1H3 NRDE2 NSD2 NSL1 NT5C2 NT5C3A NUBP1 NUF2 NUP43 NUP58 NVL OBSCN OCIAD2 OFD1 OSBPL1A OSGIN2 PACSIN2 PACSIN3 PAPOLA PAQR3 PARP4 PARP8 PARPBP PCMTD2 PCNT PCNX2 PCNX4 PDP2 PEA15 PHF1 PHLDB1 PHTF2 PICALM PICK1 PIEZO1 PIP4K2C PKN3 PLA2G12A PLEC PLEK2 PLEKHN1 PLSCR1 PMPCB PNISR PNPLA6 POC5 POLB POLN POMGNT1 PPHLN1 PPOX PPP1R12A PPP2R5C PPP4R1 PPP4R3A PPP5C PPP6R3 PREB PRKCZ PRKX PRPF3 PRPF40B PRR3 PSMG1 PTAR1 PTPN4 PTPRF PTPRS PUDP PUF60 PVR PWWP3A QRICH2 R3HDM1 RAB23 RAB29 RAB34 RAD1 RANBP10 RANBP17 RANBP3 RAP1GAP2 RB1CC1 RBIS RBM41 RBM5 RCOR3 REEP4 RESF1 RFC1 RFX2 RHOBTB1 RHOU RNF34 RNF8 RPAP2 RPS6KA4 RRBP1 RTTN SAFB2 SANBR SAP30L SAT1 SEC23IP SENP5 SEPTIN9 SETD5 SETDB2 SFT2D2 SGPL1 SH3GL1 SH3GLB2 SH3TC1 SHOC2 SIRT5 SIRT7 SKA2 SKA3 SLAIN2 SLBP SLC12A2 SLC1A1 SLC22A4 SLC25A32 SLC26A6 SLC29A2 SLC35F6 SLC35H1 SLC9A8 SLTM SLX9 SMC5 SMYD2 SNAP23 SNX15 SORBS2 SPAG16 SPART SPEF2 SPG7 SPRED2 SPTBN2 SREK1 SRRM2 SRSF11 SS18L1 SSBP4 ST3GAL3 ST7 STAG1 STARD4 STK33 STK38L SYDE1 SYTL2 TAF1B TAF1C TAF4B TAFAZZIN TANC1 TBC1D16 TBC1D19 TBC1D24 TBC1D25 TBCEL TCF25 TDRD3 TEX30 THOC2 THRAP3 TIA1 TLK2 TMEM11 TMEM126B TMEM150A TMEM161B TMEM168 TMEM18 TMEM234 TMEM248 TMEM39A TMEM43 TMEM44 TMEM45A TMEM69 TNIP2 TNRC6A TNS3 TOM1L2 TOP6BL TOR2A TOR3A TPM1 TPX2 TRDMT1 TREX2 TRIP12 TSC2 TSG101 TSPAN14 TTC38 TTLL5 TYMP TYW5 UBAP2 UBE2G2 UBE2J2 UBN1 UBXN2B UEVLD UNK UPF3A USP14 USP24 USP32 USP34 USP45 USP48 VEZT VPS37A VPS53 VPS8 WAC WAPL WARS2 WDFY3 WDR53 WDR90 WHR1 WNK1 XPNPEP1 XPNPEP3 XYLB YDJC YIF1A ZBED11 ZBTB33 ZCCHC14 ZDHHC11 ZEB1 ZEB2 ZFAND1 ZMAT3 ZNF207 ZNF280D ZNF473 ZNF532 ZNF618 ZNF638 ZNF692 ZNF714 ZNF75D ZNF774 ZNRF2
Column: 41598_2021_86908_MOESM2_ESM.xlsx-Sheet1-Unnamed_1
Caption: Supplementary Figure S3

Genes (553): ABCB6 ABLIM1 ABTB2 ACAD10 ACLY ACOT9 ACSF2 ADAMTS6 ADCK1 ADGRA2 AGRN AIP AKAP8L ALAS1 ALDH4A1 ALG11 ANAPC10 ANAPC15 ANKRD11 ANKRD13C ANKRD33B ANKRD52 ANKRD9 ANLN ANO6 AP1AR AP1M1 APBA3 APPL1 APPL2 ARFGAP1 ARHGAP17 ARL16 ARL5A ASAP1 ASPH ATG2A ATG4A ATG7 ATP13A3 ATRX ATXN2 ATXN7L1 AXIN2 BACE1 BAZ2B BCAR1 BCL2L13 BCLAF1 BCLAF3 BECN1 BIRC6 BMAL2 BPNT1 BRCA2 BRCC3 BRD1 BRD9 BTBD3 BTF3L4 C12orf75 C1orf52 C2CD5 CAMKK2 CAMKMT CAMLG CANT1 CAPRIN2 CARD14 CARMIL1 CASP8 CATSPER1 CBLB CCDC125 CCDC150 CCDC18 CCDC78 CCDC88B CCDC90B CCDC91 CCNYL1 CD164 CDA CDC42BPA CDHR5 CDK10 CDK5RAP2 CEBPZOS CENPE CENPH CEP135 CEP290 CEP63 CFAP298 CFAP410 CHCHD7 CHD1 CHEK2 CKAP2 CLDN15 CLK1 CLK2 CLK4 CNN2 CNOT8 COL12A1 COL25A1 COL27A1 COQ8B COX6B2 CPLANE2 CREB3L2 CRTC3 CSPP1 CTPS1 CWC25 D2HGDH DBF4B DBR1 DCUN1D4 DDB2 DDX11 DDX59 DENND3 DENND4B DEPDC1 DIAPH1 DLG1 DMBT1 DNAJC14 DNAL1 DNM2 DNMT1 DNMT3A DPH3 DPYD DROSHA EAPP ECHDC1 EEFSEC EFCAB14 EFHD2 EIF4A2 EIF4E EIF4H EMC1 EML2 EP400 ESCO2 EXOSC2 EXPH5 F3 FAM13B FAM234A FANCB FASTKD1 FBXL13 FBXO16 FBXO38 FCHSD1 FGFR1OP2 FHOD1 FHOD3 FIGNL1 FIP1L1 FLYWCH1 FLYWCH2 FYN G2E3 GAPVD1 GEMIN2 GID4 GLCE GLMN GNL2 GNPNAT1 GOLGA2 GOLGA4 GPATCH2L GPATCH8 GPHRB GPR137 GPR156 GRB10 GSTO2 GTF2I GTPBP8 GXYLT2 HARS2 HDAC6 HERC5 HM13 HMBS HNRNPDL HNRNPH1 HNRNPM HPS4 HYCC1 HYCC2 IDS IFNAR1 IFT80 IKBIP IL4R IL7R IQGAP3 ITGB1 ITPR1 IVNS1ABP JAG2 KANK1 KAT7 KCNAB2 KCNU1 KCTD20 KCTD3 KIAA0586 KIF24 KIF9 KLHL20 KLHL8 KRAS KRI1 LAMA3 LDAH LIG1 LRRC40 LRSAM1 LSM14B LTAP1 LTBP4 LZTFL1 MAD1L1 MANEAL MAP3K4 MAP3K7 MAP4 MAPK9 MAPT MARF1 MARK1 MARK2 MBD1 MDC1 MECR MEGF8 MELK MET METTL26 MFSD8 MGME1 MGST1 MICAL2 MIER1 MITD1 MKI67 MMS19 MMS22L MON2 MORF4L2 MPDZ MPI MRPL1 MSL3 MTCP1 MTDH MTERF1 MTIF2 MTMR14 MTMR2 MTRES1 MVB12A MYB MYG1 MYO1B MZF1 NASP NAV1 NAV2 NBEAL2 NCAPG2 NCOA2 NCOA3 NDEL1 NDOR1 NDUFAF6 NDUFS1 NEXN NFIA NFX1 NGLY1 NIN NIPA2 NKTR NLGN2 NOC4L NOL8 NONO NPRL2 NR1H3 NRDE2 NSD2 NSL1 NT5C2 NT5C3A NUBP1 NUF2 NUP43 NUP58 NVL OBSCN OCIAD2 OFD1 OSBPL1A OSGIN2 PACSIN2 PACSIN3 PAPOLA PAQR3 PARP4 PARP8 PARPBP PCMTD2 PCNT PCNX2 PCNX4 PDP2 PEA15 PHF1 PHLDB1 PHTF2 PICALM PICK1 PIEZO1 PIP4K2B PIP4K2C PKN3 PLA2G12A PLEC PLEK2 PLEKHN1 PLSCR1 PMPCB PNISR PNPLA6 POC5 POLB POLN POMGNT1 PPHLN1 PPOX PPP1R12A PPP2R5C PPP4R1 PPP4R3A PPP5C PPP6R3 PREB PRKCZ PRKX PRPF3 PRPF40B PRR3 PSMG1 PTAR1 PTPN4 PTPRF PTPRS PUDP PUF60 PVR QRICH2 R3HDM1 RAB23 RAB29 RAB34 RAD1 RANBP10 RANBP17 RANBP3 RAP1GAP2 RB1CC1 RBIS RBM41 RBM5 RCOR3 REEP4 RESF1 RFC1 RFX2 RHOBTB1 RHOU RNF34 RNF8 RPAP2 RPS6KA4 RRBP1 RTTN SAFB2 SANBR SAP30L SAT1 SEC23IP SENP5 SEPTIN9 SETD5 SETDB2 SFT2D2 SGPL1 SH3GL1 SH3GLB2 SH3TC1 SHOC2 SIRT5 SIRT7 SKA2 SKA3 SLAIN2 SLBP SLC12A2 SLC1A1 SLC22A4 SLC25A32 SLC26A6 SLC29A2 SLC35F6 SLC35H1 SLC9A8 SLTM SLX9 SMC5 SMYD2 SNAP23 SNX15 SORBS2 SPAG16 SPART SPEF2 SPG7 SPRED2 SPTBN2 SREK1 SRRM2 SRSF11 SS18L1 SSBP4 ST3GAL3 ST7 STAG1 STARD4 STK33 STK38L SYDE1 SYTL2 TADA2A TAF1B TAF1C TAF4B TANC1 TBC1D16 TBC1D19 TBC1D24 TBC1D25 TBCEL TCF25 TDRD3 TEX30 THOC2 THRAP3 TIA1 TLK2 TMEM11 TMEM126B TMEM150A TMEM161B TMEM168 TMEM18 TMEM234 TMEM248 TMEM39A TMEM43 TMEM44 TMEM45A TMEM69 TNIP2 TNRC6A TNS3 TOM1L2 TOP6BL TOR2A TOR3A TPM1 TPX2 TRDMT1 TREX2 TRIP12 TSC2 TSG101 TSPAN14 TTC38 TTLL5 TYMP TYW5 UBAP2 UBE2G2 UBE2J2 UBN1 UBXN2B UEVLD UNK UPF3A USP14 USP24 USP32 USP34 USP45 USP48 VEZT VPS37A VPS53 VPS8 WAC WAPL WARS2 WDFY3 WDR53 WDR90 WHR1 WNK1 XPNPEP1 XPNPEP3 XYLB YDJC YIF1A ZBED11 ZBTB33 ZCCHC14 ZDHHC11 ZEB1 ZEB2 ZFAND1 ZMAT3 ZNF207 ZNF280D ZNF473 ZNF532 ZNF618 ZNF638 ZNF692 ZNF714 ZNF75D ZNF774 ZNRF2
Column: 41598_2021_86908_MOESM2_ESM.xlsx-Sheet1-Unnamed_2
Caption: Supplementary Figure S3

Genes (6): ASPH CD164 CENPE CKAP2 ESCO2 MELK
Column: 41598_2021_Article_86908.nxml--Gene_symbol
Caption: we identified 332 exon-skipping events and 286 exon-inclusion events as TG003 target events (Table **1**)  List of validated TG003-responsive alternative splice events 32CENPEESCO2CKAP2MELKASPHCD164

Paper: PMC8041776
